Paper: PMC9739042
Source: Rummagene, which extracts columns of genes from supplementary tables. Genes are given as human symbols even where the study used another organism, and not in the table's order.

Column: ijerph-19-15467.nxml--Code
Caption: 1 female patient. The characteristics of the participants are described in Table 1 and **Table 2**  Characteristics of users (caregivers and patients) interviewedPt1C1C2C3C4C5C6C7
Genes (6): C2, C3, C4A, C5, C6, C7
